Gene lists read by software from the paper's tables and supplementary files (Rummagene). Names were converted to human gene symbols, whatever the organism studied; row order is not kept.

Genes (18): PTGER4 UBE2E3 ICOSLG TYK2 CARD9 ERAP1 RUNX3 NKX2-3 GPR35 FCGR2A IL12B IL23R SH2B3 IL6R GPR65 ZMIZ1 NOS2 BACH2
Column: v1.xml-Table_1-Unnamed_3

Genes (6): BACH2 NOS2 FCGR2A IL12B TYK2 IL23R
Column: v1.xml-Table_2-Nearby_gene_s

Paper: PMC3757343
